Paper: PMC9939725
Source: Rummagene, which extracts columns of genes from supplementary tables. Genes are given as human symbols even where the study used another organism, and not in the table's order.

Column: main.nxml--initial_neurological_level_of_injury
Caption: program at the Balgrist University Hospital (Zurich, Switzerland) between September 2010 and August 2014 (**Table 1**)  Patient informationT8T9T10T11T3T2C5C7C4C6C3
Genes (7): C3 C4A C5 C6 C7 CD2 SLC25A5
